Paper: PMC12215973
Gene lists read by software from the paper's tables and supplementary files (Rummagene). Names were converted to human gene symbols, whatever the organism studied; row order is not kept.

Column: 41598_2025_3578_MOESM3_ESM.xlsx-Table_S9-Unnamed_3
Genes (6): MT-CO1 MT-ND4 MT-ND2 MT-ATP6 MT-CO2 MT-ND1
